Paper: PMC9528698 (part 49 of 51)
Source: Rummagene, which extracts columns of genes from supplementary tables. Genes are given as human symbols even where the study used another organism, and not in the table's order.

Column: NIHMS1835045-supplement-Supp_table_20_11.xlsx-control_RBM20-Gene
Genes (88): ACSM5, ADA, ADAMTS14, AGBL5, ANAPC15, APOD, BMPER, C3, CACNA2D3, CATSPERB, CCBE1, CCL2, CDON, CFD, CHRDL2, CLCF1, CSF1, CTSC, DAW1, DLK1, DPP6, FAIM2, FBLN1, FHL3, FSD2, GFRA1, GPC5, HAS2, HES1, HS6ST3, IGFBP4, INSRR, INSYN2B, KAZN, KCNQ1, LDLR, LRP4, LRTM1, LSAMP, LSP1, MGST1, MRAP, MROH2B, MT-CYB, MT-ND4, MYBPC3, MYH4, NAV1, NAV3, NGF, NOVA1, PAM16, PCBP3, PDE10A, PI15, PLA2G2A, PLAC9, PLAU, PLAUR, PPL, PRICKLE1, RARRES1, RASGEF1C, RCC1, REEP1, RIPOR3, RNF32, RPLP0, RPS18, SCN8A, SEPTIN9, SH3PXD2A, SLC1A2, SLC22A1, SLC44A3, SMG6, SPDYE2, SPDYE5, SREBF1, TCF7, TENM3, TEX30, TIMM8A, TLL1, TMC5, TNC, TSPAN11, VEGFD

Column: NIHMS1835045-supplement-Supp_table_20_11.xlsx-control_TTN-Gene
Genes (348): A4GALT, ACE2, ACTB, ACTG1, ACTR3, ACVRL1, ADA, ADAMTS14, ADAMTS4, ADAMTS9, ADGRB3, ADH1B, ADM, AGBL5, AKR1C1, ANGPT2, ANGPTL1, ANLN, APLNR, APOC1, APOD, APOE, ATP1B3, B2M, BCL3, BHLHE40, BMPER, BRK1, BTG1, BZW2, C1R, C1orf216, C1orf56, C3, C7, CA1, CA3, CATSPERB, CCBE1, CCL11, CCL19, CCL2, CCN1, CD63, CDC42EP2, CDH12, CDKN3, CDSN, CEBPD, CENPF, CENPI, CENPK, CFD, CHRDL2, CIT, CLCF1, CLSPN, CLVS1, CNTN5, CNTNAP5, COL15A1, COL6A2, COPS8, COXFA4L2, CSF1, CTHRC1, CTSC, CXCL12, CYFIP2, DDX5, DGKI, DIAPH3, DLGAP5, DLK1, DMWD, DOCK2, DPP6, DUSP4, EAF1, EDNRB, EIF2S2, EIF4A1, EIF4G3, ELANE, EMILIN1, EMP3, ENO1, EPHA6, EPHB1, ESR2, EYS, FABP4, FAIM2, FAM227B, FAR2, FASN, FGF10, FGF18, FGF7, FICD, FILIP1L, FMNL1, FOSL1, FRMD3, FRMPD4, FST, FTH1, FTL, FUOM, GNL3, GPSM2, GPX3, GRID2, GRIN2B, GRIN2C, GSTP1, GTSE1, H3-3B, HAS2, HES1, HIC1, HSD11B1, HTRA3, ICAM1, ID1, ID2, ID4, IER3, IER5L, IFITM2, IFITM3, IGF2BP2, IGFBP4, IGSF6, IL18R1, IL1R1, IMPDH2, INSRR, INSYN2B, IQGAP3, ISG20, JUNB, KAZN, KBTBD4, KCNJ6, KCNQ1, KIF18B, KLHL5, KNG1, KNL1, LAMA4, LAPTM4A, LDLR, LDLRAD2, LGALS2, LIPG, LIPI, LOXL2, LPCAT2, LRP1, LRP1B, LRP4, LRRC9, LSAMP, LSP1, MAOA, MAP1LC3A, MAPRE1, MARCHF1, MARCHF3, MARCKSL1, MEDAG, MELK, MGP, MGST1, MKRN3, MLLT11, MLXIPL, MROH2B, MRPS34, MT1X, MT2A, MYH13, MYH4, MYH6, MYL6, MYO1H, NAMPT, NBL1, NDUFS3, NEURL1, NGF, NID2, NOL7, NOVA1, NPPC, NR4A1, NRG3, NRP1, OSTC, PAMR1, PANX1, PAPPA2, PCBP1, PCBP3, PDE10A, PDE1A, PDGFRB, PECAM1, PGCKA1, PGF, PI15, PLA2G2A, PLAC9, PLAU, PLAUR, PNRC1, POLA2, POLD2, POLQ, PPIB, PPL, PRB2, PSMD4, PTBP3, PTCHD1, PTGFR, PTGIR, PTGIS, PTMA, PTPRE, RAB11A, RABIF, RAN, RARRES1, RCC1, RGS4, RHBDD2, RIPOR3, RNF24, RPL10, RPL11, RPL12, RPL13, RPL13A, RPL21, RPL22L1, RPL23A, RPL27, RPL3, RPL31, RPL41, RPL6, RPL7, RPL8, RPLP0, RPLP1, RPLP2, RPS11, RPS12, RPS13, RPS15, RPS17, RPS18, RPS19, RPS2, RPS28, RPS5, RPS6, RPS8, RPS9, RTRAF, RXYLT1, S100A4, S100A6, SATL1, SCOC, SEL1L2, SELENOM, SEPTIN9, SERP1, SERPINE1, SERPINE3, SERPINF1, SERPINH1, SGO2, SH3BGRL3, SH3GL2, SH3PXD2A, SLC17A9, SLC1A2, SLC25A6, SLC2A3, SLC7A1, SMG6, SNRPE, SNRPG, SNTG1, SNX32, SOCS3, SOCS5, SPCS2, SPDYE2, SPDYE5, SPOCK3, SPRTN, SREBF1, SRM, SRPRB, SRPX, SRSF2, STC2, STK10, SYN3, TBX20, TCEAL8, TIMELESS, TIMP1, TLL1, TM4SF1, TMC5, TMEM150C, TMEM165, TMEM208, TMEM41B, TMSB4X, TMTC2, TNFAIP6, TNFRSF12A, TNFRSF1A, TOP2A, TPBG, TRIM47, TSPAN11, TUBA1B, TUFM, TYMP, TYR, URM1, VMP1, VWCE, WDR4, WT1, ZC3H12A, ZFP36, ZNF35, ZNF367, ZNF600

Column: NIHMS1835045-supplement-Supp_table_45_6.xlsx-control_LMNA-Gene
Genes (34): ATP2B1, CCL18, CCL2, CCR1, CD14, CLEC7A, CR1, CTSL, DAB2, EIF4G3, EMP1, ENTPD1, EPB41L3, FTH1, HIF1A, HORMAD1, HPGDS, HS3ST2, IGSF6, LGMN, LMNA, LRP4, MTHFD1L, NRP2, PLAU, S100A8, S100A9, SERPINB1, SH3RF3, SLC2A3, SPDYE2, TFRC, TGFBI, ZFP36

Column: NIHMS1835045-supplement-Supp_table_45_6.xlsx-control_PKP2-Gene
Genes (22): CCL18, CCL2, CCR1, CD14, CHD4, CLEC10A, CLEC7A, CTSL, DAB2, EPB41L3, FTL, HIVEP1, HPGDS, HS3ST2, PDE1C, PLAU, S100A8, S100A9, SH3RF3, SLC2A3, SPDYE2, TGFBI

Column: NIHMS1835045-supplement-Supp_table_45_6.xlsx-control_PVneg-Gene
Genes (13): BHLHE40, CCL18, CLEC7A, CR1, FTH1, MRPL57, NAMPT, S100A11, S100A8, S100A9, SLC2A3, TFRC, USP54

Column: NIHMS1835045-supplement-Supp_table_45_6.xlsx-control_RBM20-Gene
Genes (9): CLEC12A, CLEC7A, CR1, CTSL, HORMAD1, NCF4, SLC2A3, SPDYE2, SRI

Column: NIHMS1835045-supplement-Supp_table_45_6.xlsx-control_TTN-Gene
Genes (65): ARAP2, ARL4C, ATP2B1, AVPI1, BHLHE40, CCL18, CCL2, CCR1, CD14, CENPF, CHIT1, CLEC7A, CR1, CREM, CTSL, DAB2, DCN, EIF4G3, EMP1, EPB41L3, FAM20A, FILIP1L, FPR1, FPR3, FTH1, GDPD1, GHR, GNPDA1, GPRIN3, HBEGF, HIF1A, HIVEP1, HIVEP3, HPGDS, HS3ST2, IL10, JUNB, LGMN, LIMCH1, LMNA, LRP4, LYVE1, MSR1, NAMPT, NCF4, NDUFC1, NEDD9, PAQR3, PIM3, PLAU, S100A8, S100A9, SEL1L3, SH3RF3, SLC2A3, SLC9A9, SPDYE2, SRGN, TFRC, TGFBI, TMC8, TMEM160, TRPS1, ZFP36, ZNF486

Column: NIHMS1835045-supplement-Supp_table_20_12.xlsx-LMNA_control-Gene
Genes (297): AASS, ABAT, ABI3BP, ABLIM1, ACSL1, ADAMTS3, ADAMTSL1, ADGRG7, ADRA1B, AFF3, AGL, AHNAK, AHRR, AKAP12, AKT3, ANK3, ANKRD29, ANKRD36C, ANKRD6, ANO1, ANO3, AOPEP, APBB2, ARHGAP10, ARHGAP22, ARHGAP26, ARHGEF26, ARHGEF7, ARL15, ASAP1, ASAP2, ASTN2, ATOSA, ATP10A, ATP10D, BACH2, BLID, BMP4, BTG2, C1orf198, CAB39L, CACNA1C, CARMIL1, CCDC171, CCN2, CCND3, CDH20, CELF2, CERS6, CHRDL1, CHST7, CLMN, CNKSR2, CNKSR3, COBLL1, COL14A1, COL21A1, COL24A1, COL4A1, COL4A2, COL4A3, COL4A4, COL6A6, COL8A1, COMP, CP, CPEB3, CRACD, CRIM1, CRPPA, CSAD, CSRNP3, CTDSPL, CYP19A1, DAPK1, DCDC2C, DDAH1, DIP2C, DMKN, DOCK5, DOCK9, DST, DYNC2LI1, ECHDC2, EDIL3, ENOX2, EPHA3, ERRFI1, EXT1, EYA2, EZH1, FAM117B, FAM13A, FAT4, FGD4, FGF14, FHIT, FHL1, FIGN, FKBP5, FMNL2, FOSB, FOXN3, FOXO3, FRZB, FSTL1, GALNT18, GATA6, GEMIN4, GLDN, GLIS1, GPCPD1, GPM6A, GRB10, GRM7, HBA2, HBB, HMCN1, HP1BP3, HTR2A, IGF1R, IL16, IMPG2, IRAG1, IRS2, ITGA1, ITGA2, ITGB5, ITGB8, ITGBL1, JMY, KALRN, KANK1, KCNMA1, KCNMB4, KCNQ5, KCTD3, KDM3A, KLF12, KLF15, KLF2, LAMA3, LAMB1, LDLRAD4, LONRF2, LPP, LRRC17, LTA4H, LTBP2, MAFK, MAMDC2, MAP2, MAP3K6, MAP4K3, MBOAT2, MBTPS1, MED13L, MEGF6, MEOX2, MICAL2, MOB3B, MTURN, MTUS1, MYEF2, MYH10, MYO1D, N4BP2L1, NCAM1, NCKIPSD, NCOA2, NDRG1, NFASC, NKAIN3, NLRP1, NOX4, NPIPA2, NPPA, NPPB, NRG1, NRXN3, NTM, NTRK3, OCA2, OFD1, OGA, OSBPL9, PAM, PARD3B, PAWR, PCSK6, PDCD4, PDGFA, PDGFD, PDLIM3, PEAK1, PELI2, PER1, PHKA1, PIK3CA, PIK3R1, PIWIL4, PLAGL1, PLB1, PLCE1, PLSCR4, PLXDC2, PLXNA2, PNPLA7, PPM1B, PPM1K, PPP1CB, PRELID2, PTPN13, PTPRZ1, PXDNL, QTMAN, RAB8B, RAI2, RANBP17, RAPGEF5, RASAL2, RASGEF1B, RASIP1, RASL11B, RBL2, RBPMS, RCAN2, REPS1, RERE, RFTN2, RGS7BP, RHOBTB3, RHOD, RNF217, ROR1, RORA, RYR3, SAMD5, SEPTIN11, SESN3, SETDB2, SGIP1, SH3GL3, SH3RF3, SHANK3, SHROOM3, SLITRK4, SMAD7, SMOC2, SNCAIP, SORBS1, SORT1, SPECC1, SPIN1, SPRED2, SSH1, STK17B, STK24, SULF1, SUSD4, SVEP1, SYTL4, TANC1, TBX15, TCP11L2, TDRD10, TFDP2, TGFB2, THSD4, TIPARP, TLE4, TM7SF3, TMEM108, TMEM119, TMEM131L, TMEM132C, TMEM135, TOP6BL, TPD52L1, TRABD2B, TRAK1, TRIO, TSC22D1, TSC22D3, TUB, UACA, ULK1, USP40, USP53, UST, VGLL3, WEE1, ZBTB16, ZDHHC21, ZFAND5, ZMAT1, ZNF704

Column: NIHMS1835045-supplement-Supp_table_20_12.xlsx-PKP2_control-Gene
Genes (201): AASS, ABI3BP, ABLIM1, ACSL1, ADGRF5, ADRA1B, AFF2, AFF3, AKT3, ANKRD28, AOX1, APBB2, ARHGAP10, ARHGAP26, ARL15, ARL17B, ASAP2, ATOSA, ATP10A, ATP10D, BMP4, BTBD8, BTG2, C1orf198, C1orf21, CAB39L, CACHD1, CARMIL1, CCL4, CCND3, CDH7, CHRDL1, CHST7, CLASP1, CLMN, CLTCL1, CNKSR2, CNKSR3, COBLL1, COL21A1, COL4A1, CRPPA, CRYZ, CTDSPL, CTTNBP2, CYP19A1, DGKE, DGKH, DIP2C, DOCK5, DOCK9, ECHDC2, ELF1, ENOX2, ERRFI1, EZH1, FAM117B, FAM13A, FBXO42, FGD4, FIGN, FKBP5, FMNL2, FOSB, FOXN3, FOXO3, GAB1, GASK1A, GHR, GLUL, GRB10, HMGCLL1, HTR7, IL16, INPP5A, IRAK3, IRS2, ITGA1, ITGA8, ITGB8, JADE1, JMY, JUND, KALRN, KANK1, KCNMA1, KCNQ5, KCTD3, KIF13B, KITLG, KLF12, KLF15, KLF2, KLF7, LAMB1, MAMDC2, MAN1A1, MAP2, MAP2K6, MED13L, MEOX2, MERTK, MFAP5, MOB3B, MRTFA, MTSS1, MTURN, MTUS1, MXI1, MYO1D, NAP1L1, NCOA2, NEDD4, NFASC, NOX4, NUDT10, OGA, OGFRL1, OSBPL9, PAPLN, PARD3B, PCSK6, PDE3B, PDK4, PDZRN4, PELI2, PER1, PHKA1, PHLDA1, PIK3CA, PIK3R1, PIP4K2A, PIWIL4, PLXDC2, PLXNA2, PNPLA7, PPM1B, PRELID2, PREX2, PRICKLE2, PRR16, PTEN, PTPN13, PTPRG, PUS10, RAB8B, RAI2, RANBP3L, RAPGEF5, RARB, RASAL2, RASSF4, RBPMS, REPS1, RERE, RGCC, RGS7BP, RHOB, RHOBTB3, RHOD, RMND5A, RND3, RNF115, RTN1, SAMHD1, SCN7A, SESN1, SESN3, SGIP1, SHROOM3, SLC44A1, SLITRK4, SNCAIP, SPECC1, SPRED2, SSX2IP, STK17B, STK24, SUSD4, SYBU, SYNJ2BP-COX16, TACC1, TBXAS1, TFDP2, THSD7B, TIPARP, TM7SF3, TMEM132C, TMEM144, TMEM50B, TPD52L1, TSC22D3, USP53, VIT, XG, YPEL1, ZBTB16, ZFAND5, ZFHX3, ZNF385D, ZNF439

Column: NIHMS1835045-supplement-Supp_table_20_12.xlsx-PVneg_control-Gene
Genes (263): ABI3BP, ABLIM1, ADAMTS3, ADAMTS6, ADRA1B, AFDN, AFF1, AFF3, AGAP1, AKT3, ANK2, ANKRD6, ANXA1, ANXA4, AOPEP, APBB2, ARHGAP10, ARHGAP22, ARHGEF26, ARSJ, ASAP2, ATOSA, ATP10A, ATP10D, ATP9A, AZIN2, BICC1, BICD1, BICRAL, BMP6, BOC, BTBD8, BTBD9, BTG2, C1orf198, CACHD1, CAP2, CARMIL1, CCDC171, CCN2, CCND3, CDH11, CHST7, CHSY3, CMKLR1, CMYA5, CNKSR2, CNKSR3, COBLL1, COL14A1, COL21A1, COL8A1, COLEC12, COLGALT2, COMP, CPED1, CRACD, CRPPA, CSRNP3, CYP19A1, DDAH1, DDX60L, DIP2C, DLGAP1, DOCK9, DPYD, DPYSL3, DST, DTX4, DYNC2LI1, ECM2, EDIL3, ELAPOR2, ELMO1, ENOX2, EPHA3, EPSTI1, ERG, ERP27, ESR1, ETV1, EXT1, FAM13A, FAM20A, FAT4, FBXO32, FGD4, FGF14, FMNL2, FOSB, FOXN3, FOXO3, FOXP1, FREM1, FSD1L, GAB1, GAP43, GDF6, GEM, GLI2, GLI3, GLIS1, GPCPD1, GRB10, GULP1, HAPLN1, HMCN1, HP1BP3, HTR2A, IFI44L, IGF1R, IL16, IRAG1, IRS2, ITGA1, ITGA2, ITGB8, ITGBL1, JUN, KALRN, KCNK12, KCNMA1, KIF13A, KIF13B, KIRREL3, KLF12, KLF2, KLF7, LAMA3, LDLRAD4, LHFPL6, LIMCH1, LOXL1, LRCH1, LRMDA, LTBP2, MALRD1, MAML3, MAP2, MED13L, MEOX2, MISP3, MITF, MOB3B, MOXD1, MTUS1, MX1, MYEF2, MYO1D, MYO1E, N4BP2L1, NEO1, NHSL2, NIBAN1, NKAIN3, NLRP1, NOX4, NPPA, NPPB, NREP, NRG1, NRG3, NRXN3, NTM, OGA, OSBPL10, PACS1, PAM, PAPPA, PARD3B, PBX1, PCDHB12, PCOLCE2, PCSK6, PDGFA, PDGFD, PI16, PIK3CA, PIWIL4, PKD2, PKP4, PLA2R1, PLAGL1, PLB1, PLCB4, PLCE1, PLD6, PLEKHG1, PLEKHH2, PLSCR4, PLXDC2, PNPLA7, PPP1CB, PRELID2, PRKCH, PRR16, PSEN2, PTPN13, PTPN3, RAP1GAP2, RAPGEF5, RASL11B, RFTN2, RGL1, RHOD, RNF213, RNFT2, ROBO1, ROR1, SAMD4A, SCN9A, SEMA3C, SEPTIN11, SESN3, SGIP1, SHROOM3, SIPA1L1, SLC1A7, SLC44A5, SLIT3, SLX4IP, SMOC2, SNCAIP, SORT1, SOX8, SPTLC3, SSX2IP, STAT1, STK17B, STON2, STOX2, STX7, SULF1, SVEP1, SVIL, SYNPO2, TANC2, TBX15, TBXAS1, TFDP2, TGFB2, TLE4, TM7SF3, TMEM131L, TMEM144, TMEM71, TNFRSF25, TNS3, TOP6BL, TPD52L1, TRMT9B, TSC22D1, UACA, USP40, USP53, VGLL3, WDR49, XAF1, ZNF438, ZNF517, ZNF586, ZNF704, ZNF768

Column: NIHMS1835045-supplement-Supp_table_20_12.xlsx-RBM20_control-Gene
Genes (222): ABLIM1, AFF3, AKT3, ANK2, ANKRD29, ANKRD6, ANO1, ANXA1, AOPEP, APBB2, ARHGAP10, ARHGAP26, ARHGEF26, ARID5B, ARL15, ASAP2, ATOSA, ATP10A, ATP10D, ATP9A, BACH2, BNIP3L, BTBD8, BTG2, C1orf198, CAB39L, CARMIL1, CCN2, CCND3, CD200, CENPC, CILK1, CLMN, CNGA4, CNKSR2, CNKSR3, CNTN4, COBLL1, COL21A1, COL4A3, COL8A1, COL9A2, COMP, CRACD, CRPPA, CSAD, CSRNP3, CYP19A1, DACH1, DAPK1, DCDC2C, DDAH1, DGKE, DNAJB2, DOCK5, DOCK9, DPYSL3, DRD4, DST, ECHDC2, EEF2K, ENOX2, EPHA3, ERG, EXT1, FAT4, FBN2, FGD4, FGF14, FGFR1OP2, FOSB, FOXN3, FOXO3, FOXP1, FRZB, GAB1, GEM, GLDN, GOLGA8B, GPCPD1, GPM6B, GPRC5B, GRB10, HACE1, HAPLN1, HBA2, HBB, HBP1, HMCN1, HTR7, IGF1R, IL16, IRS2, ITGA1, ITGA2, ITGB8, JMY, JUND, KALRN, KCNMA1, KDM5D, KIF13A, KIF13B, KLF12, KLF2, LAMA3, LDLRAD4, LENG8, LIMCH1, LOXL1, LTBP2, LUZP2, MALRD1, MAMDC2, MAP2, MED13L, MEOX1, MFAP5, MOB3B, MTUS1, MUSK, MXI1, MYL4, MYO1D, N4BP2L1, NCAM1, NCKIPSD, NFKBIZ, NKAIN3, NLGN4Y, NLRP1, NOX4, NPAS3, NPPA, NPPB, NRXN3, NTM, OFD1, OGA, PABPC4L, PAM, PARD3B, PCOLCE2, PCSK6, PDE4B, PDGFA, PDGFD, PDZRN4, PER1, PI16, PIK3CA, PIWIL4, PLAGL1, PLB1, PLCE1, PLEKHH2, PLSCR4, PLXDC2, PNPLA7, PPP1CB, PREX2, PRR16, PTPN13, RAI2, RAPGEF2, RAPGEF5, RASSF4, REPS1, RFTN2, RIOK3, RYR3, SEPTIN11, SESN3, SETDB2, SFRP4, SGIP1, SHOC1, SHROOM3, SLC17A3, SLC22A15, SLC44A1, SLC44A5, SLC45A3, SMC4, SMIM14, SMOC2, SNCAIP, SORBS1, SPEF2, STK17B, SULF1, SULT1C4, SUSD4, SVEP1, SYNPO2, SYTL4, TANC1, TBC1D12, TBX15, TGFB2, TM7SF3, TMEM131L, TMEM132C, TOP6BL, TPD52L1, TRMT9B, TSC22D1, TSC22D3, TTC39B, UACA, USP53, UTRN, WDFY3, XG, YPEL3, ZBTB16, ZMAT1, ZNF154, ZNF385D, ZNF704, ZNF763, ZNF98

Column: NIHMS1835045-supplement-Supp_table_20_12.xlsx-TTN_control-Gene
Genes (408): AAMDC, ABAT, ABCA3, ABI3BP, ABLIM1, ADAMTS3, ADAMTSL1, ADCY2, ADRA1B, AFF2, AFF3, AGAP1, AGL, AKT3, ALDH1L1, ALKAL2, ANKAR, ANKRA2, ANKRD29, ANKRD36, ANKRD36C, ANKRD6, ANKS1A, ANO1, ANXA4, AOPEP, APBB2, ARHGAP10, ARHGAP22, ARHGAP26, ARHGEF10L, ARHGEF26, ARHGEF6, ARHGEF7, ARL15, ARL17B, ART4, ASAP1, ASAP2, ATOSA, ATP10A, ATP10D, ATP9A, ATXN1, B4GALNT3, BACH2, BBS2, BICRAL, BMP4, BNIP3L, BTBD8, C19orf44, C1QTNF7, C1orf198, CA8, CAB39L, CACHD1, CAP2, CARMIL1, CCND3, CD99, CDC42BPA, CDH13, CDH20, CDS2, CELF2, CERS6, CFH, CHN1, CHST7, CLASP1, CLIC6, CLMN, CMYA5, CNKSR3, CNNM2, CNTN4, COBLL1, COL14A1, COL21A1, COL24A1, COL4A4, COL8A1, COL9A2, COLGALT2, COMP, CPEB3, CPED1, CPXM2, CRACD, CREB3L4, CRISPLD1, CRPPA, CSAD, CSRNP3, CTDSPL, CYP19A1, CYP8B1, DAAM2, DACT2, DAPK1, DCDC2C, DDAH1, DDX17, DENND4C, DIP2C, DMPK, DNAI4, DOCK5, DOCK9, DOK6, DPYSL3, DST, DUOX2, DYNC2LI1, ECHDC2, EEF2K, EFHD1, ENOX2, ERRFI1, EVC, EXT1, EZH1, FAM117B, FAM13A, FAM156A, FAT4, FAXDC2, FBXL20, FBXO32, FBXO42, FBXW4, FCHO2, FGD4, FGF14, FHIT, FIGN, FMNL2, FNBP1, FOSB, FOXN3, FOXO3, FOXP1, FRAS1, FREM1, FRY, GAB1, GALM, GALNT15, GAMT, GAREM1, GARNL3, GARRE1, GDF10, GDF6, GHR, GLDN, GLI2, GLIS1, GLT8D2, GLYATL2, GPI, GPM6B, GPR137C, GRB10, HACE1, HAPLN1, HMCN1, HTR2A, HTR4, IARS2, IGF1R, IL16, INPP5A, INSR, IRAK3, IRS2, ITGA1, ITGA2, ITGA9, ITGB8, ITGBL1, JCAD, KALRN, KANK1, KAT6B, KCNAB1, KCNMA1, KCNMB4, KCNS3, KDM3A, KIF13A, KIF13B, KIT, KLF12, KLHL29, LAMA3, LAMB1, LCAT, LDLRAD4, LHFPL6, LIMCH1, LIMS2, LMCD1, LMF1, LRMDA, LRRC17, LRRC4C, LTA4H, LTBP2, LUZP2, MACROD2, MALRD1, MAMDC2, MAML3, MAP1B, MAP2, MAP3K5, MAP4K3, MAPK8, MB, MBOAT2, MED13L, MEGF6, MEOX1, MEOX2, METTL24, MFAP5, MICAL2, MOB3B, MOV10L1, MTSS1, MTURN, MTUS1, MXI1, MYO1D, MYO1E, MYO9A, MYOM1, N4BP2L1, NCAM1, NCKAP5, NCKIPSD, NCOA2, NEO1, NFATC2, NKAIN3, NLRP1, NOX4, NPAS3, NPPA, NPPB, NPSR1, NRG1, NRP2, NRXN3, NTM, NTN4, NTRK3, OGA, OGFRL1, OLFML2B, OSBPL10, OSBPL9, P2RY12, PABPC4L, PACSIN2, PALLD, PAM, PAPLN, PARD3B, PARM1, PAWR, PCMTD2, PCOLCE2, PCSK6, PDGFA, PDZRN4, PELI2, PER1, PHKA1, PIK3CA, PIP4K2A, PKD2, PLB1, PLCE1, PLEKHH2, PLSCR4, PLXDC2, PLXNA2, PNPLA7, PPM1B, PPM1K, PPP1CB, PPP1R13L, PRELID2, PREX2, PRKAR1B, PRR16, PRRG4, PRRX2, PRX, PTPN13, PTPN21, PXDNL, RAB8B, RAI2, RANBP3L, RAPGEF2, RAPGEF5, RASAL2, RASSF4, RBPMS, RCAN2, REPS1, RERE, RFTN2, RGS7BP, RHOD, RMDN2, RMND5A, RNF115, RNF217, ROR1, RORA, RYR3, SAMD4A, SAMD5, SEPTIN11, SERTAD2, SESN3, SETDB2, SGIP1, SHROOM3, SLC22A15, SLC44A1, SLC44A5, SLC6A1, SLC9B1, SLITRK4, SMOC2, SNCAIP, SORBS1, SORL1, SORT1, SOS2, SOX5, SOX8, SPIN1, SPRED2, SPSB1, SSX2IP, STAC, STK17B, STX7, SULF1, SUSD4, SVIL, SYNPO2, SYTL3, SYTL4, TBX15, TCP11L2, TFDP2, THSD7B, TM7SF3, TMC7, TMEM108, TMEM131L, TMEM132C, TMEM178A, TMEM71, TNFRSF25, TNFRSF8, TNS3, TOM1L2, TOP6BL, TP53INP1, TPD52L1, TPM1, TRMT9B, TRPC1, TSC22D1, TTC39B, UACA, ULK1, USP40, USP53, VGLL3, WDFY3, WNT5A, XG, YPEL1, YPEL3, YTHDC1, ZBTB16, ZFAND5, ZKSCAN3, ZMAT1, ZNF235, ZNF385D, ZNF438, ZNF491, ZNF618, ZNF704, ZNF782, ZNF83, ZNF98

Column: NIHMS1835045-supplement-Supp_table_45_16.xlsx-control_LMNA-Gene
Genes (132): ABLIM3, ACP3, ACTB, ADAM9, ADAMTS2, ADGRE2, ALOX5, APOD, ARAP2, ARHGAP27, ARMCX1, ATF5, B4GALT5, BATF, BCL3, BHLHE40, C4BPB, CCL2, CCR1, CD14, CD209, CD44, CFD, CLEC4G, CR1, CTSC, CTSL, CXCL3, CYTH4, DCN, DDAH2, EIF4G3, EMC10, ENO1, ENPP2, EPB41L3, EXT1, FAM20A, FCGBP, FCGR2A, FGF13, FPR1, FSIP1, FTL, GCLM, GOLGA4, GPR137B, GPR65, GPX3, GTF3C6, HCK, HIVEP3, HMOX1, ICAM1, IL2RA, IL4R, IL7, JAK3, KIFC3, LIMCH1, LIMK2, LITAF, LPAR6, LRP4, LRRC4C, LSAMP, LY96, MARCHF1, MARCO, MB21D2, MCTP2, MIDN, MKRN3, MLKL, MOB3B, MPP1, MRPL57, MXD1, NAIP, NEURL2, NIBAN2, NOD2, NRP2, PCED1B, PCNX1, PDIA4, PHACTR1, PIM1, PIM3, PKM, PLA2G2A, PLAU, PLTP, PNP, POLR2L, PPARD, PRKAR1A, PRNP, PROS1, PSAP, PSD3, PTPN2, RNF149, RNF150, RUBCNL, S100A6, S100A8, S100A9, SCN9A, SDS, SERPINB1, SLC16A10, SLC2A3, SLC2A5, SLC9A9, SLCO4A1, SOCS3, STAT4, TCF4, TGFBI, TIMP1, TMEM160, TMSB4X, TNFRSF10D, TPP1, TYMP, UFC1, VCAN, XBP1, YES1, ZFP36, ZFP36L1

Column: NIHMS1835045-supplement-Supp_table_45_16.xlsx-control_PKP2-Gene
Genes (153): ABCG1, ABLIM3, ACTN1, ADAM28, ADGRE2, ALOX5, ANKRD13D, ARAP2, ARMC2, B3GNT2, BATF, C1RL, C2, C4BPB, C9, CARD19, CBFA2T3, CCL18, CCL2, CCR1, CD14, CD209, CD300E, CD44, CEACAM21, CHST15, CLEC10A, CLEC4G, CLEC7A, CLIP2, CMIP, CR1, CTSB, CTSC, CTSL, CXCL3, CYP1B1, CYP27A1, CYTH4, DAB2, DDIAS, DHFR2, DMXL2, DRC10, DYSF, EEPD1, EHD1, EHD4, EIF4G3, EMC10, ENG, ENO1, ENPP2, ENTPD1, EPAS1, EPB41L3, EXT1, FAM20A, FCGBP, FCGR2A, FCGR3A, FHL2, FLVCR2, FOSL2, FPR1, FPR3, FSIP1, GFOD2, GOLGA4, GPNMB, GRAMD4, H2AC6, H2BC18, H4C3, HIF1A, HIVEP3, HK3, HMOX1, HPCAL1, ICAM1, IGFBP4, IL17RA, IL21R, IL4R, IL7, ITGA4, JAK3, KIFC3, KSR1, LAT2, LILRB1, LIMK2, LITAF, LMNA, LRP1, LRP4, LRRC4C, MAP3K1, MARCHF2, MARCO, MCTP2, MILR1, MRPS6, MXD1, MYH6, NAIP, NEURL2, NIBAN2, NRP1, NRP2, OGDH, PCED1B, PGS1, PIM1, PLAU, PLAUR, PLSCR2, PPARD, PRKD2, PSTPIP1, PTPRE, RNF149, RNF150, S100A8, S100A9, SERPINB1, SH2B2, SH2D3C, SIGLEC9, SLC16A10, SLC2A3, SLC9A9, SOCS3, SORD, SREBF1, ST18, TAF1A, TBX1, TGFBI, THBS1, TMEM26, TNC, TPP1, TRPV4, TTN, TYMP, VAV1, VCAN, WSB1, YES1, ZCCHC24, ZFP36L1, ZNF66

Column: NIHMS1835045-supplement-Supp_table_45_16.xlsx-control_PVneg-Gene
Genes (23): ATF5, BCL3, C4BPB, CD44, CR1, CTSL, CXCL3, EXT1, FGF12, IL7, MB21D2, MXD1, NEURL2, SDS, SLC16A10, SLC2A3, SLC38A12, STAT4, TGFBI, THBS1, TUBB6, TYMP, YES1

Column: NIHMS1835045-supplement-Supp_table_45_16.xlsx-control_RBM20-Gene
Genes (23): APOD, CCL2, CR1, CTSC, CTSL, CXCL3, DHX37, EXT1, FAM20A, FCGBP, HMOX1, ICAM1, IL7, LRRC4C, MRPS6, NAMPT, PLAUR, PPARD, PSAP, S100A8, SPDYE2, TYMP, YES1

Column: NIHMS1835045-supplement-Supp_table_45_16.xlsx-control_TTN-Gene
Genes (85): ABL2, ACTB, ADAM28, ADGRE2, APOD, ATP1B3, C4BPB, CCL2, CD14, CD44, CHST15, CLEC4G, CR1, CREM, CTSL, CYTH4, DOCK10, DPP6, EEPD1, EMP1, ENPP2, EPAS1, EXT1, FAM20A, FCER1G, FCGBP, FGF13, FOSL2, FSIP1, FTH1, FTL, GK, HAVCR2, HMOX1, HS3ST2, ICAM1, IL7, JUNB, KIFC3, LITAF, LMNA, MARCO, MB21D2, MBP, MMP19, MXD1, NAMPT, NEURL2, NFAM1, NIBAN2, NR4A1, NR4A2, NR4A3, NRP2, OSM, PGAP1, PLAU, PLAUR, PLTP, PPARD, PROS1, RGS2, RNASE10, RNF149, RUBCNL, S100A8, SAMSN1, SDS, SIPA1L1, SLC16A10, SLC2A3, SLC38A12, SLC8B1, SLC9A9, SOCS3, STAT4, TFRC, TGFBI, THBS1, TIMP1, TMSB4X, TYMP, VCAN, YES1, ZFP36

Column: NIHMS1835045-supplement-Supp_table_18.xlsx-control_LMNA-Gene
Genes (256): A4GALT, ABHD13, ACE2, ACTG1, ACVRL1, ADA, ADAM12, ADAM22, ADAMTS14, ADAMTS19, ADAMTSL2, ADM, AKR1C1, ANGPTL2, APLNR, APOL1, APOL3, APOL4, APOL6, ARHGEF3, ASS1, BAHCC1, BCL3, BHLHE40, BHLHE41, BIN1, BMPER, BMX, C1GALT1, C3, C7, C8orf34, CATSPERB, CCDC97, CCL11, CCL2, CD248, CDC42EP1, CDH18, CDON, CENPO, CEP85, CFD, CHI3L2, CHRDL2, CHRM2, CHST11, CNTN5, CNTNAP2, COL15A1, COL6A2, CPXM1, CSF1, CSRP1, CTSC, CXCL12, CYB5A, DAB2, DCLK1, DGKI, DIAPH3, DLK1, DNAJA1, DOCK2, DOCK8, DUSP4, EDNRB, EID1, ELANE, EMC6, EPS8L2, ETS1, EVA1A, FADS1, FADS2, FAIM2, FAM184A, FAM227B, FBLIM1, FBXO2, FGF10, FGF18, FGF7, FGFR4, FLOT1, FMNL1, FST, G0S2, GAS2L3, GLIS2, GNA14, GNAO1, GPAT3, GPC5, GPRC5A, GRID2, GSPT2, H2AJ, HGF, HIC1, HILPDA, HMCN2, ICAM1, ID2, IER3, IER5L, IGDCC4, IGFBP4, INSYN2B, IRAK2, IRF1, KANK2, KAZN, KCNE4, KCNJ8, KCNQ1, KIAA1755, KLF10, KPNA2, LAMA4, LARP6, LDHA, LDLR, LIF, LRCH4, LRP1, LRP4, LRRC23, LSAMP, LSP1, LYSMD2, MARCHF3, MARCKSL1, MCTP2, MGST1, MIDN, MILR1, MMP28, MPDU1, MPP7, MPZL1, MRGPRF, MT-ND6, MTHFR, MTSS2, MYH6, MYL6, NABP1, NAV3, NFKB2, NGF, NGFR, NID2, NLGN1, NOCT, NOVA1, NPPC, NQO1, NR2F1, NRBF2, NT5E, NUBP1, OSMR, PALMD, PAM16, PAMR1, PCBP3, PCDH18, PCDH7, PDE10A, PDGFRB, PECAM1, PGCKA1, PGF, PHGDH, PIM1, PIP5K1B, PLA2G2A, PLAC9, PLAU, PLAUR, PLEKHG3, PLK2, PNRC1, POU5F1, PPL, PPP1R3C, PPP1R3D, PRICKLE1, PTGES, PTGES2, PTGFR, PTGIR, PTGIS, PTPRD, RAB13, RARRES1, RASD1, RASSF9, RELB, RERG, RET, RGMA, RGR, RIPOR3, RNF24, RPS6KL1, RSPO3, RUNX1, S100A4, SCD, SELENBP1, SEPTIN9, SERTAD4, SFRP1, SH2D2A, SH3BGRL3, SLC19A3, SLC1A2, SLCO2B1, SMIM15, SOX4, SREBF1, ST3GAL4, ST3GAL5, STARD8, STEAP1, STEAP4, STK10, STUM, TBX18, TCEAL9, TGFB1, TGFB3, THBS2, TMEM100, TMEM176B, TMEM208, TMEM217, TMEM45A, TNFAIP2, TNFAIP6, TNFRSF12A, TNFSF14, TOB1, TP53I11, TRIM47, TRIP10, TSPAN18, TUBB, TWIST1, UQCRFS1, VASN, VEGFD, ZC3H12A, ZFTA

Column: NIHMS1835045-supplement-Supp_table_18.xlsx-control_PKP2-Gene
Genes (41): ACE2, ADA, ADAMTS4, CPXM1, CSRP1, CWC25, DUSP4, EDNRB, ELANE, FAIM2, FAM184A, FAM50A, FGF10, FGF18, FMNL1, GNAO1, HGF, IER3, IER5L, IGFBP4, INSRR, KANK2, KCNQ1, LRRC23, MARCKSL1, MRGPRF, NR4A2, PDE10A, PDGFRB, PLA2G2A, PPL, PTGFR, PTGIR, RNF152, RNF24, SELENBP1, SEPTIN9, SH2D2A, TP53I11, TRIP10, TSPAN33

Column: NIHMS1835045-supplement-Supp_table_18.xlsx-control_PVneg-Gene
Genes (24): ADAMTS1, ADAMTS4, ALDH9A1, CATSPERB, CCT2, CSRP1, EEF1B2, ELANE, KCNE4, KCNJ8, KCNQ1, MARCHF3, MPDU1, NOC2L, PDGFRB, PHF1, PLA2G2A, PNRC1, PTGFR, SAT1, SELENBP1, SQSTM1, TMEM176B, VCP

Column: NIHMS1835045-supplement-Supp_table_18.xlsx-control_RBM20-Gene
Genes (25): ABCB11, ADA, ADAMTS19, CCL2, CDON, CPXM1, ELANE, FAM184A, FGF10, FGF18, FMNL1, FST, GRID2, IGDCC4, KCNE4, LSAMP, MARCKSL1, MRGPRF, PDGFRB, PTGFR, SELENBP1, SH3PXD2B, SLCO2B1, ST3GAL4, TP53I11

Column: NIHMS1835045-supplement-Supp_table_18.xlsx-control_TTN-Gene
Genes (404): A4GALT, ABCB11, ABCC3, ABCF1, ACAT2, ACE2, ACTG1, ACTN1, ACVRL1, ADA, ADAMTS1, ADAMTS19, ADAMTS4, ADAMTSL2, ADCY10, ADCY3, ADM, AIFM2, AKR1A1, AKR1C1, ALDH1A3, AMPD2, ANGPTL1, ANGPTL2, ANKRD33B, APLNR, APOL3, APOL6, ARHGAP15, ARHGAP6, ARHGEF3, ARID3A, ASAP3, ASS1, ATP1B3, BAHCC1, BANK1, BCL3, BHLHE40, BIN1, BIN3, BLVRB, BMF, BMPER, BMX, BZW2, C1GALT1, C1QTNF1, C1R, C3, C7, C8orf34, CATSPERB, CCBE1, CCDC69, CCDC97, CCL11, CCL2, CCN1, CD248, CD82, CDC42EP1, CDC42EP4, CDC7, CDH18, CDK2, CDON, CENPO, CERS3, CFD, CHI3L2, CHL1, CHRDL2, CHST11, CHSY1, CMTM7, CNTN5, CNTNAP2, COL6A2, CPXM1, CSF1, CSF1R, CSRP1, CTSC, CUEDC1, CWC25, CXCL1, CXCL12, CXCL2, CYGB, DAB2, DBN1, DCLK1, DDIT3, DDX18, DDX39A, DEGS1, DGKI, DISC1, DNAH14, DNAJA1, DNMT1, DNPEP, DOCK2, DOCK8, DRC11, DUSP4, EDNRB, EFEMP1, EHBP1, ELANE, EPHA5, EPHA6, EPHB2, EPHX1, EPS8L2, EYA1, FABP4, FADS1, FADS2, FAIM2, FAM184A, FAM227B, FAM50A, FBLIM1, FBLN1, FBLN2, FBXO2, FGF10, FGF18, FGF7, FGFR1, FGFR4, FLOT1, FMNL1, FST, G0S2, G6PD, GADD45B, GFUS, GLIS2, GNAO1, GPATCH4, GPC3, GPD2, GPR156, GPRC5A, GRID2, GSS, GTF2IRD1, HAS1, HAS2, HDAC1, HES1, HGF, HIC1, HILPDA, HK2, ICAM1, ID2, IFRD2, IGDCC4, IGFBP4, IL18R1, IL6, INSRR, INSYN2B, IRAK2, IRF1, ITPRID1, JUNB, KANK2, KAZN, KCND3, KCNE4, KCNJ8, KCNQ1, KIAA1671, KLF10, KLHL15, KLHL25, KPNA2, L3HYPDH, LAMA4, LARP6, LDHA, LDLR, LIF, LIPG, LITAF, LMNA, LRCH4, LRRC23, LRTM1, LSAMP, LSM2, LSP1, LTBR, LYSMD2, MAOA, MARCHF3, MARCKSL1, MCFD2, MCRS1, ME1, MEDAG, MFAP2, MGST1, MIDN, MKNK2, MLXIPL, MPDU1, MPZL1, MRGPRF, MT1A, MT1M, MTHFR, MTSS2, MYC, MYL6, NABP1, NAMPT, NAV3, NECAB3, NECTIN2, NEK6, NEURL1, NEURL2, NFATC4, NFKB2, NGF, NGFR, NKIRAS2, NMT1, NOCT, NOVA1, NPPC, NQO1, NR2F1, NR4A1, NR4A2, NR4A3, NRP1, NTRK2, NUBP1, OSMR, PAK1IP1, PALMD, PAM16, PAMR1, PCOLCE, PDE10A, PDE1C, PDGFRB, PECAM1, PGCKA1, PGD, PGF, PHF1, PHGDH, PIM1, PIR, PKDCC, PLA2G2A, PLAC9, PLAU, PLAUR, PLCXD3, PLEKHG6, PLK2, PLK3, PLXND1, PNO1, PNRC1, POLR2E, POR, PPARG, PPL, PPM1G, PRICKLE1, PTCHD1, PTGES, PTGFR, PTGIR, PTGIS, PTGS2, PTMA, PTPRD, RAB13, RAB26, RARA, RARRES1, RASD1, RASSF5, RASSF9, RBP1, RBP5, RELB, RELL1, RET, RGR, RHBDD3, RIPOR3, RNF112, RNF122, RNF212B, RNF24, ROBO3, RPLP0, RPS6KL1, RSPO3, S1PR3, SAMD11, SCARA5, SCD, SELENBP1, SEPTIN9, SERTAD4, SFRP1, SH2D2A, SH3BP2, SHISA5, SIRPA, SLC14A2, SLC19A3, SLC1A2, SLC25A25, SLC2A3, SLC2A6, SLC4A3, SLC51A, SLC7A1, SLC7A6OS, SLCO2B1, SLFN5, SLIT3, SMAD3, SMC1B, SNAP25, SOCS3, SPACA6, SPDYE2, SPRTN, SQSTM1, SRA1, SRC, SREBF1, ST3GAL4, ST3GAL5, ST6GAL2, STARD8, STAT3, STEAP1, STEAP4, STK10, STK40, STUM, SYN3, SYNE3, SYNPO, TANGO2, TBX18, TBX20, TCEAL9, TFRC, THBS2, TIGAR, TIMP3, TLE2, TLE3, TLL1, TMEM100, TMEM150C, TMEM176B, TMEM196, TMEM214, TMEM45A, TNFAIP2, TNFAIP6, TNFRSF19, TNFRSF1A, TNFSF14, TOB2, TP53I11, TPM4, TPST1, TRIM13, TRIM47, TRIP10, TRPM3, TYMP, UBXN1, VASN, VCP, VEGFD, VMP1, ZBTB7C, ZC3H12A, ZFAND2B, ZFP36, ZFTA, ZNF385A, ZNF589, ZNF93

Column: NIHMS1835045-supplement-Supp_table_46.xlsx-Sheet1-B_gene_symbol
Caption: subsets, innate lymphoid cells (ILC), B-cells, plasma cells plus proliferating lymphoids (Figs. 4D, S29-32, **Table S46**)
Genes (94): ADAM19, ADAM28, ADK, AFF3, ANGPTL1, ANKRD44, ARHGAP24, AUTS2, BACH2, BANK1, BCL11A, BIRC3, BLK, BLNK, BMP2K, CAMK1D, CARMIL1, CCSER1, CD22, CD37, CD74, CDK14, CIITA, CNR2, COBLL1, COL19A1, DENND5B, DIP2B, DMXL1, EBF1, FCHSD2, FCRL1, FCRL2, FGD2, GNG7, GRK3, HDAC9, ITPR1, KHDRBS2, LARGE1, LYN, MAP3K1, MARCHF1, MEF2A, MEF2C, MGAT5, MICAL3, MS4A1, MTSS1, NCOA3, NIBAN3, OSBPL10, PAX5, PLCG2, PLEKHG1, POU2F2, PRKCB, PRKCE, RAB30, RALGPS2, RB1, RCSD1, RHEX, RIPOR2, RUBCNL, SEL1L3, SETBP1, SIPA1L1, SIPA1L3, SLC9A7, SMAP2, SNX2, SNX29, SP100, SP110, ST6GAL1, ST6GALNAC3, STRBP, STX7, SWAP70, SYK, TBC1D22A, TCF4, TFEB, TMEM131L, TMEM154, TPD52, TRAK1, TRIO, UBE2E2, USP6NL, UVRAG, WDFY4, ZCCHC7

Column: NIHMS1835045-supplement-Supp_table_46.xlsx-Sheet1-CD4T_act_gene_symbol
Caption: subsets, innate lymphoid cells (ILC), B-cells, plasma cells plus proliferating lymphoids (Figs. 4D, S29-32, **Table S46**)
Genes (94): AAK1, ABCC1, ACVR2A, ADAM19, ANK3, ANKRD28, ANTXR2, ARHGAP15, ATXN1, BCL11B, BCL2, BTG1, CAMK4, CASK, CD2, CD226, CD4, CD40LG, CD44, CD6, CD69, CD96, CDC14A, CELF2, CRYBG1, CSGALNACT1, DISC1, DOCK8, DPP4, EMB, EML4, EPS15, ERN1, ETS1, FAR2, FKBP5, FOXO1, GNAO1, GNAQ, IKZF1, IL6ST, IL7R, INPP4B, ITK, KIAA0825, LDLRAD4, LRIG1, MAP3K5, MDFIC, MFHAS1, MGAT5, MYH9, NCK2, NIBAN1, NR3C1, OSBPL8, OXNAD1, PAG1, PARP8, PATJ, PBX4, PCNX1, PCNX2, PDCD4, PDE4B, PDE7A, PHACTR2, PHTF2, PRDM1, RASGRF2, RBMS1, RBPJ, RESF1, RORA, RPS6KA3, RUNX2, SAMSN1, SARAF, SEPTIN9, SERINC5, SESN1, SLAMF1, SLC4A7, SLF1, TC2N, THEM4, THEMIS, TNFSF8, TTC39C, TXNIP, ZBTB16, ZC3HAV1, ZFP36L2, ZNF831

Column: NIHMS1835045-supplement-Supp_table_46.xlsx-Sheet1-CD4T_naive_gene_symbol
Caption: subsets, innate lymphoid cells (ILC), B-cells, plasma cells plus proliferating lymphoids (Figs. 4D, S29-32, **Table S46**)
Genes (93): AAK1, ABCC1, ABTB3, AFF1, ANK3, ARHGAP15, ARID5B, BACH2, BCL11B, BCL2, BIRC3, CAMK4, CASK, CD6, CDC14A, CNST, CSGALNACT1, CYTH1, DGKA, DIP2B, DOCK9, DUSP16, ELMO1, EPHA4, ESYT2, ETS1, ETV6, FAAH2, FHIT, FKBP5, FOXP1, GNAQ, GPHN, HIVEP2, IKZF1, IL7R, IMMP2L, INPP4B, ITK, KLF2, LDLRAD4, LEF1, LEPROTL1, MAML2, MCUB, MGAT4A, MGAT5, NCK2, NDFIP1, OXNAD1, P2RY8, PACS1, PAG1, PATJ, PDE3B, PHACTR2, PIK3IP1, PRKCA, PSMA1, RASA3, RASGRF2, RASGRP2, RASSF3, RBMS1, RCAN3, RIPOR2, RORA, RUNX2, SAMHD1, SARAF, SELL, SERINC5, SESN3, SLCO3A1, SMCHD1, SORL1, SPOCK2, STAT5B, STK38, SYNE2, TAFA1, TCF7, TESPA1, THOC3, TMEM131L, TNFSF8, TRABD2A, TSHZ2, TTC39C, TXK, TXNIP, ZC3HAV1, ZEB1

Column: NIHMS1835045-supplement-Supp_table_46.xlsx-Sheet1-CD4T_reg_gene_symbol
Caption: subsets, innate lymphoid cells (ILC), B-cells, plasma cells plus proliferating lymphoids (Figs. 4D, S29-32, **Table S46**)
Genes (90): AAK1, ABCC1, AFF1, ANTXR2, ARID5B, ATXN7L1, BACH1, BATF, BCL11B, BIRC3, CAMK4, CASK, CD44, CHST11, CNST, CTLA4, DGKA, DIP2B, DUSP16, ENTPD1, EPB41, ETS1, FOXO1, GLCCI1, GLG1, GNAQ, GPHN, HNRNPLL, ICA1, ICOS, IKZF2, IL10RA, IL2RA, IL6R, IL6ST, ITK, JAKMIP1, LDLRAD4, LEF1, MAML2, MAP3K1, MAP3K5, MAST4, NABP1, NCK2, NIBAN1, PACS1, PBX4, PDE3B, PELI1, PHACTR2, PHTF2, PLCL1, PTPRJ, RCAN3, RCSD1, RTKN2, RUNX1, SAMHD1, SESN3, SGMS1, SIRPG, SKAP1, SLA, SLAMF1, SLC12A6, SLC7A6, SMAP2, SMCHD1, SNX9, SPOCK2, STAM, STAT5B, SYNE2, TAFA2, TBC1D4, THEM4, TIAM1, TLK1, TNIK, TOX, TPTEP2-CSNK1E, TSPAN5, TTN, TULP4, UBASH3B, UGP2, USP15, ZBTB38, ZNF831
